Gene lists read by software from the paper's tables and supplementary files (Rummagene). Names were converted to human gene symbols, whatever the organism studied; row order is not kept.

Genes (1447): AAAS, ABCA8, ABCC1, ABCD4, ABHD11, ABHD14B, ABHD15, ABHD6, ABITRAM, ACAD10, ACAT2, ACIN1, ACLY, ACOT1, ACTA2, ACTG2, ADAM15, ADAM19, ADAM9, ADAMTS18, ADAMTS19, ADAMTS2, ADAMTS7, ADAT1, ADD1, ADD2, ADGRB1, ADGRE5, ADGRG6, ADGRL3, ADORA1, ADORA2B, AFAP1, AFF1, AFMID, AGER, AGFG2, AGRN, AGT, AHSG, AIFM2, AIG1, AJM1, AK2, AKAP13, AKAP17A, AKAP8L, AKT1, AKT1S1, ALDH18A1, ALDOC, ALKBH5, AMDHD2, AMH, AMIGO1, AMPD2, AMPH, ANAPC15, ANGPT1, ANGPTL1, ANK1, ANK2, ANK3, ANKH, ANKIB1, ANKK1, ANKRD13A, ANKRD26, ANKRD42, ANKRD44, ANXA1, AP2A1, AP2A2, APCDD1, APEH, APIP, ARAP1, ARAP2, ARF5, ARFGEF1, ARFIP2, ARFRP1, ARG2, ARGLU1, ARHGAP1, ARHGAP24, ARHGAP4, ARHGAP45, ARHGEF1, ARHGEF10L, ARHGEF2, ARHGEF28, ARHGEF37, ARID5A, ARL10, ARL4A, ARPIN, ARRDC4, ARSA, ARSD, ARX, ASCL1, ASIC3, ASRGL1, ATF6B, ATOH8, ATP10D, ATP13A4, ATP1A1, ATP1A3, ATP2B1, ATP6V1B1, ATXN2L, ATXN7L3B, AUH, AURKA, AURKB, AZIN1, B3GLCT, B3GNT2, B3GNT9, B4GALNT1, B4GALT5, B9D1, BACE2, BAG6, BARD1, BBLN, BBOX1, BCAN, BCAP29, BCKDK, BCL2L11, BCL9L, BECN1, BEGAIN, BEND5, BEND6, BFSP1, BIRC5, BLACAT1, BMERB1, BMP7, BNIP2, BRD2, BRME1, BSG, BTBD19, BTBD2, BUB1B, BUD31, C11orf87, C11orf96, C1D, C1QTNF3, C1QTNF6, C20orf96, C2CD2, C2orf81, C5, C5orf22, C6orf89, C7orf25, C8orf82, CABLES2, CACNB1, CACNB3, CACNG8, CALHM6, CALML4, CAMKV, CARF, CARM1, CASD1, CASP8AP2, CBFA2T3, CCDC102B, CCDC12, CCDC124, CCDC142, CCDC15, CCDC159, CCDC18, CCDC57, CCDC74B, CCDC9, CCDC93, CCDC9B, CCN4, CCNA2, CCNB1, CCNB2, CCND2, CCPG1, CD207, CD320, CD34, CD70, CD82, CDC20, CDC34, CDC42BPA, CDC42EP5, CDH15, CDH19, CDH5, CDH6, CDK17, CDK2AP1, CDK3, CDKN1C, CDR2L, CEBPG, CELSR2, CEND1, CENPQ, CENPV, CEP89, CERCAM, CERKL, CERS4, CES2, CETP, CFAP44, CFB, CGNL1, CHAT, CHD5, CHI3L1, CHIC2, CHMP6, CHN2, CHRNA1, CHRNA3, CHST2, CHST7, CHTF8, CILP, CIRBP, CITED1, CKAP2, CLDN15, CLIC1, CLIP1, CLK3, CLN5, CLPB, CMBL, CMTM7, CNOT3, CNPY4, CNR1, COA5, COL13A1, COL16A1, COL20A1, COL27A1, COL2A1, COPE, COPZ2, COQ5, CORO2B, COX19, CPNE4, CPNE7, CPSF1, CPT1A, CPT1B, CPVL, CRABP2, CRIP2, CRKL, CRMP1, CSF1, CSMD2, CSNK1G2, CSNK2A1, CSPP1, CSRNP3, CTBP2, CTSA, CTSB, CTSC, CTSF, CTSS, CTTNBP2, CTXN1, CUBN, CYB561A3, CYB5A, CYB5D2, CYB5R1, CYB5R4, CYFIP1, CYP1A1, CYS1, CYTH2, CYTL1, CZIB, DAND5, DAPK3, DBNL, DCAF15, DCBLD1, DCHS1, DCLK2, DDAH2, DDN, DENND4B, DENND5B, DERL3, DET1, DGCR6L, DGKQ, DHCR7, DHPS, DHRS11, DHRS13, DKK3, DLG4, DLX1, DLX5, DMPK, DMWD, DMXL1, DNAJB1, DNAJC6, DNASE1L1, DOCK1, DOCK4, DOCK9, DOK4, DOK5, DPCD, DPH6, DPM2, DPY19L4, DQX1, DR1, DRAP1, DRP2, DST, DSTN, DUS4L-BCAP29, DUSP16, DUSP26, DUSP5, DUSP6, DYM, DYRK3, EBF2, EBF4, ECE1, EEF1A1, EEF1D, EEF2, EFEMP2, EFNB1, EFR3A, EHBP1L1, EHD2, EID1, EIF3G, EIF3M, EIF4A1, EIF4EBP1, EIF4H, ELAVL1, ELL2, ELMO2, ELOC, EME2, EMID1, EMILIN2, EMILIN3, EMP2, ENDOV, ENTPD1, ENTPD5, EOLA1, EPAS1, EPB41L2, EPC2, EPHA1, EPHA2, EPHA7, EPHB3, EPHX1, EPM2AIP1, EPPK1, EPS8L1, ERBB3, ERBIN, ERCC2, ERF, ERFE, ERGIC3, ERI1, ESAM, ETFBKMT, EVC, EXOC1, EXOSC9, F2R, F3, FABP7, FADS1, FAM117B, FAM131B, FAM161B, FAM162A, FAM184B, FAM234A, FAM43A, FANCE, FASN, FBF1, FBL, FBN1, FBXO21, FBXW9, FGF10, FGF11, FGF14, FGFBP3, FGFRL1, FGL2, FHDC1, FHL3, FIBIN, FIBP, FILIP1L, FKTN, FLCN, FLVCR1, FMC1, FMNL2, FOXN2, FOXRED1, FREM1, FRMD3, FUNDC2, FUOM, FXYD2, FXYD6, FZD1, FZD6, FZD8, G3BP2, GAB1, GAB3, GABBR1, GABPB2, GABRD, GABRR2, GALE, GALK1, GALNT7, GAS7, GASK1A, GATD1, GATD3, GBA1, GBGT1, GFAP, GGCX, GINM1, GINS4, GK5, GLB1L2, GLI4, GLIPR1, GLRB, GLRX5, GLUD1, GLYR1, GMIP, GNB1, GNB1L, GNB2, GNG12, GNL2, GOLGA8Q, GOLM2, GP1BB, GPAA1, GPANK1, GPC4, GPC6, GPR135, GPR137C, GPR3, GPRASP2, GPRC5C, GPT, GRAMD1B, GRAMD1C, GRAP, GRB10, GRHL1, GRID2IP, GSTZ1, GTF2E2, H1-2, H1-3, H2AC11, H2AC14, H2AC18, H2AC20, H2AC25, H2AC6, H2AJ, H2AX, H2BC12, H2BC21, H2BC26, H2BC5, H2BC8, H2BC9, H3C1, H3C10, H3C3, H4C11, HACL2, HAGHL, HAPLN3, HAUS3, HDAC1, HDAC10, HDDC2, HDHD5, HEG1, HEMK1, HES7, HFE, HGSNAT, HIC1, HIF1A, HILPDA, HIP1R, HIPK1, HIRIP3, HK1, HK2, HMCN2, HMGCR, HMMR, HNMT, HNRNPC, HNRNPH3, HNRNPR, HORMAD2, HOXB9, HOXD10, HOXD9, HRH1, HSD17B7, HSD17B8, HSDL2, HSP90AB1, HSPA1A, HSPA1B, HSPA6, HSPG2, HTRA1, HUNK, HUS1, HYKK, HYPK, ID1, ID4, IER5, IFI6, IFIT2, IFIT3, IFT122, IGDCC4, IGFBP3, IGFBPL1, IL33, IMPACT, INAFM2, INCA1, INF2, ING1, ING5, INSM1, INVS, IP6K3, IQGAP2, IQSEC2, IRF6, IRS1, ITGBL1, ITPKB, ITPR1, ITPR3, JMJD6, JPH3, JRK, JUND, KALRN, KANK2, KANSL2, KAT2A, KAT2B, KAT6B, KAZALD1, KCNF1, KCNJ10, KCNJ14, KCNK6, KCNK9, KCNQ2, KCTD12, KCTD21, KDM2B, KDM4C, KDM5C, KDM6B, KDR, KHDRBS3, KIAA0319L, KIAA1614, KIAA2013, KIF13B, KIF22, KIF26B, KIF2C, KIF5C, KIFC3, KLF3, KLHDC10, KLHDC8A, KLHL17, KLHL32, KLHL41, KPTN, KRCC1, KRIT1, KRT18, L3HYPDH, LAG3, LAMA4, LANCL3, LAS1L, LAT2, LCAT, LDB1, LDHA, LDHB, LEMD1, LETM2, LFNG, LGI2, LGR4, LIFR, LIG3, LIPA, LIPG, LMBR1, LMBRD2, LMO1, LMTK1, LONP1, LOXL1, LPAR2, LPCAT4, LPL, LPXN, LRATD2, LRIG1, LRP10, LRP2BP, LRRC20, LRRC70, LRRCC1, LRRTM2, LSAMP, LSM7, LSP1, LTBP1, LUM, LY6E, LYST, LZTS1, MAD2L1, MAGED4, MAGEF1, MAGEH1, MAN2A1, MAP1LC3B, MAP2K2, MAP2K7, MAP3K15, MAP4K3, MAP4K4, MAP6, MAPK8IP3, MAPRE2, MARS1, MAST3, MATN2, MATN3, MAVS, MAX, MAZ, MC5R, MCAM, MCF2L, MCRIP2, MDH2, MDP1, MEAK7, MED25, MEF2A, MEIS1, METRN, METTL3, MFAP4, MFSD2A, MFSD6, MICB, MIDEAS, MIF4GD, MIGA1, MINAR1, MIS12, MLEC, MLH3, MMP1, MMP15, MMP17, MOCS1, MOCS3, MORF4L2, MORN2, MOSMO, MPDZ, MPP1, MPV17, MROH8, MRPS16, MRPS25, MRPS30, MRPS5, MRTFB, MSANTD2, MSMP, MTA1, MTCL2, MTFP1, MTHFD2L, MTMR10, MTSS2, MTTP, MTURN, MXI1, MYH7, MYL12A, MYL5, MYLK2, MYO1C, MYOF, MYORG, MZT1, NABP1, NAGK, NAGLU, NAMPT, NATD1, NBEA, NBEAL1, NBEAL2, NBPF12, NCAPD3, NCKAP1, NCOA1, NECAB1, NECAB3, NELFA, NELL2, NEMP2, NEUROD1, NFASC, NFATC2IP, NFE2L3, NFS1, NFYA, NGFR, NHLRC4, NICN1, NICOL1, NIN, NISCH, NIT1, NKAIN1, NKD2, NLGN2, NME2, NMNAT1, NNMT, NOG, NOMO2, NOTCH1, NPDC1, NPL, NPTX1, NQO1, NQO2, NR2F6, NR4A2, NRBP2, NRIP2, NRSN2, NSG1, NSMCE1, NSRP1, NT5C, NT5E, NUDT10, NUDT11, NUP210, NXPE3, OAF, ODF2, OGG1, OLFML3, OMA1, OPCML, OPHN1, OPLAH, OPN3, OSBP2, OSBPL10, OTULINL, OXCT1, P2RX5, P2RY11, PACC1, PALD1, PALM2AKAP2, PAPLN, PAQR8, PARD6A, PARP3, PARVA, PATL1, PAX2, PCDH10, PCDH19, PCDH9, PCDHB2, PCDHB6, PCDHB7, PCDHGA10, PCDHGA5, PCDHGA8, PCDHGB2, PCDHGB5, PCDHGC3, PCGF1, PCGF5, PCNX4, PDE4B, PDE6B, PDGFA, PDGFC, PDGFRA, PDLIM4, PDP1, PDPN, PDPR, PDRG1, PDXP, PDZRN3, PEAK1, PEMT, PER1, PER2, PET117, PEX10, PEX39, PEX5, PFDN2, PFKFB4, PGCKA1, PGK1, PGRMC1, PGRMC2, PHC2, PHF20L1, PHF7, PHF8, PHKB, PHLDA1, PHLDB1, PHYH, PIANP, PIAS2, PIAS3, PIGQ, PIK3IP1, PIM2, PIMREG, PIP4K2C, PIP4P1, PITHD1, PITPNC1, PKD2, PKN2, PLAU, PLCB1, PLCD3, PLCXD1, PLEKHG4, PLEKHM1, PLOD3, PLPBP, PLS3, PLXDC1, PLXNA1, PLXNB1, PLXNB3, PLXNC1, PMS1, PNMA8A, PNN, PNP, PNPLA2, PNPLA6, PNPO, PODXL2, POLB, POLD2, POLDIP3, POLG, POLR2A, POLR3D, POLRMT, POMGNT1, POMZP3, POR, POSTN, POU3F1, POU6F1, POU6F2, PPIL6, PPL, PPP1CC, PPP1R13L, PPP1R14A, PPP1R14B, PPP1R21, PPP1R3E, PPP1R3F, PPP2R1A, PPP2R2A, PPP2R2C, PRDM10, PRDX4, PRDX6, PREP, PREX2, PRKACB, PRKCZ, PRMT1, PRMT9, PROB1, PROS1, PRPF3, PRPF38B, PRR18, PRR29, PRR7, PRRG2, PRRT2, PRRT3, PRTFDC1, PSAT1, PSMB3, PSRC1, PSTPIP1, PTCH1, PTCHD1, PTGES3, PTGS1, PTK2, PTMA, PTMS, PTOV1, PTPN21, PTPRJ, PTPRS, PTTG1, PWWP3A, PXDN, PYGL, PYROXD2, QARS1, QDPR, QPCTL, RAB1B, RAB20, RAB31, RAB33A, RAB3D, RAD17, RAD9A, RALB, RALYL, RAMP2, RAP1GAP, RAP2A, RAPGEF4, RAPGEF5, RAPGEFL1, RAPH1, RASSF7, RB1, RBFOX2, RBM10, RBM39, RBM5, RBM6, RBMS1, RC3H2, RCOR2, RDH10, RELL1, RFPL4A, RFPL4AL1, RFX1, RGMA, RGS8, RHBDL1, RHBDL3, RHNO1, RHOU, RHPN1, RIN1, RING1, RMI2, RMND5B, RNASEH2C, RNF112, RNF149, RNF213, ROBO2, ROBO4, RPAIN, RPL18A, RPL19, RPL35, RPL36, RPP25, RPRML, RPS10, RPS15, RPS19, RPS21, RPS5, RPS6KA1, RPSA, RTL5, RTL8A, RTL8C, RTN1, RTN4RL2, RUMY3, RUVBL2, RWDD2B, S100A16, S100A2, S100A4, S1PR3, SACK1G, SACS, SAMD10, SAMD14, SAMD9, SANBR, SAP18, SAP25, SAPCD1, SBK1, SBNO2, SC5D, SCAND1, SCARA3, SCARB1, SCG2, SCN1B, SCN4B, SCUBE2, SDHA, SDHAF1, SDSL, SEC61G, SEL1L, SELENBP1, SELENON, SELENOO, SELENOV, SELENOW, SEMA3A, SEMA4D, SEMA5A, SEMA5B, SEMA6C, SENP8, SEPHS1, SERAC1, SERP1, SERPINH1, SF3A2, SF3B2, SF3B5, SFI1, SFXN2, SGSM2, SH2B3, SH2D5, SH3BP4, SH3PXD2A, SH3TC2, SHANK3, SHF, SHISAL1, SHROOM2, SHROOM3, SIAE, SIAH2, SINHCAF, SIPA1, SKI, SKIDA1, SLAIN1, SLC12A7, SLC15A3, SLC16A4, SLC19A3, SLC1A3, SLC20A2, SLC24A3, SLC25A10, SLC25A23, SLC25A28, SLC25A34, SLC25A37, SLC26A1, SLC26A2, SLC26A6, SLC29A1, SLC2A1, SLC2A11, SLC35A5, SLC35H1, SLC38A10, SLC38A7, SLC41A2, SLC48A1, SLC4A4, SLC5A2, SLC5A3, SLC66A3, SLC6A6, SLC75A1, SLC7A2, SLC9A9, SLCO4A1, SLX4, SMARCD2, SMARCD3, SMIM7, SMUG1, SNCAIP, SNCB, SNN, SNRNP70, SNRPA, SNRPB2, SNRPD2, SNTA1, SNX16, SNX19, SOBP, SORBS1, SOS2, SOX12, SOX8, SP6, SPATA6, SPATS2L, SPHK1, SPMIP1, SPRN, SPRTN, SQLE, SRGAP1, SRI, SRPX2, SRR, SSBP3, SSC5D, SSH1, SSX2IP, ST3GAL5, ST6GAL2, STAP2, STARD10, STAT6, STK11IP, STK24, STK35, STK36, STOX2, STPG1, STYXL1, SULF2, SUMF1, SVBP, SVIL, SWAP70, SYCE2, SYMPK, SYNC, SYNM, SYT12, SYTL2, SZT2, TACC1, TAF15, TAF7, TAF9B, TAFA5, TAL1, TAS1R1, TAX1BP3, TBC1D10B, TBC1D3L, TBC1D5, TBC1D8, TBC1D9, TBCK, TBX1, TBXA2R, TCERG1, TCF3, TCF4, TCHP, TCTA, TDRD3, TEAD1, TEX264, TFDP2, TG, TGFB1I1, TGFB2, TGFBR2, THNSL1, THNSL2, THPO, THSD7A, THTPA, THY1, TIAM1, TIGD7, TKT, TLE4, TLX1, TLX2, TM4SF1, TM7SF2, TM9SF4, TMCC3, TMEM106A, TMEM107, TMEM108, TMEM114, TMEM116, TMEM131, TMEM132A, TMEM145, TMEM178A, TMEM181, TMEM185B, TMEM230, TMEM231, TMEM63A, TMEM71, TMEM74B, TMEM80, TMT1A, TMTC2, TNC, TNFAIP6, TNFRSF19, TNFRSF25, TNXB, TOMM40L, TOP3B, TOR4A, TP53I3, TPM1, TPM4, TRAM1, TRAP1, TRAPPC5, TRDMT1, TRIM17, TRIM45, TRIM62, TRIM7, TRIM9, TRIT1, TRNAU1AP, TRPM3, TRPM7, TSHZ2, TSPAN11, TSPAN13, TSPAN18, TSPAN31, TSPAN5, TSPO, TSPYL4, TTC12, TTLL7, TTYH1, TTYH3, TUBB3, TUBGCP2, TUG1, TXLNB, TXNIP, TYK2, U2AF1, U2AF1L4, UBA52, UBASH3B, UBE2C, UBE2D3, UBE2M, UBE2S, UBLCP1, UBR4, UCHL1, UCK1, UCP2, UEVLD, UFM1, ULK3, UNC119, UNC13A, UNC80, UPF3A, USF1, USP12, USP39, USP40, USP45, USP5, USP8, VAC14, VAMP3, VARS1, VARS2, VAT1, VCAN, VDAC2, VDAC3, VGF, VIPR1, VPS35L, VPS8, WASF3, WASHC3, WBP4, WDR45, WDR45B, WDR62, WDR89, WDR90, WHRN, WNT10B, WNT5B, WRAP53, WWC3, XAB2, XPO1, XXYLT1, YBX1, YBX2, YBX3, YES1, YWHAZ, ZBED6, ZBTB38, ZBTB4, ZBTB42, ZBTB46, ZCWPW1, ZDHHC2, ZDHHC21, ZDHHC22, ZFYVE26, ZHX1-C8orf76, ZNF132, ZNF189, ZNF268, ZNF317, ZNF331, ZNF33B, ZNF367, ZNF414, ZNF496, ZNF501, ZNF512B, ZNF517, ZNF546, ZNF558, ZNF572, ZNF575, ZNF610, ZNF619, ZNF626, ZNF644, ZNF658, ZNF665, ZNF691, ZNF701, ZNF703, ZNF726, ZNF738, ZNF75A, ZNF789, ZNF793, ZNF852, ZNF862, ZNG1C, ZNHIT1, ZSCAN1, ZSCAN12, ZSCAN29, ZSCAN9, ZYX
Column: NIHMS2206904-supplement-2.xlsx-RNA-seq_results-ensembl_gene_id

Genes (1450): AAAS, ABCA8, ABCC1, ABCD4, ABHD11, ABHD14B, ABHD15, ABHD6, ABITRAM, ACAD10, ACAT2, ACIN1, ACLY, ACOT1, ACTA2, ACTG2, ADAM15, ADAM19, ADAM9, ADAMTS18, ADAMTS19, ADAMTS2, ADAMTS7, ADAT1, ADD1, ADD2, ADGRB1, ADGRE5, ADGRG6, ADGRL3, ADORA1, ADORA2B, AFAP1, AFF1, AFMID, AGER, AGFG2, AGRN, AGT, AHSG, AIFM2, AIG1, AJM1, AK2, AKAP13, AKAP17A, AKAP8L, AKT1, AKT1S1, ALDH18A1, ALDOC, ALKBH5, AMDHD2, AMH, AMIGO1, AMPD2, AMPH, ANAPC15, ANGPT1, ANGPTL1, ANK1, ANK2, ANK3, ANKH, ANKIB1, ANKK1, ANKRD13A, ANKRD26, ANKRD42, ANKRD44, ANXA1, AP2A1, AP2A2, APCDD1, APEH, APIP, ARAP1, ARAP2, ARF5, ARFGEF1, ARFIP2, ARFRP1, ARG2, ARGLU1, ARHGAP1, ARHGAP24, ARHGAP4, ARHGAP45, ARHGEF1, ARHGEF10L, ARHGEF2, ARHGEF28, ARHGEF37, ARID5A, ARL10, ARL4A, ARPIN, ARRDC4, ARSA, ARSD, ARX, ASCL1, ASIC3, ASRGL1, ATF6B, ATOH8, ATP10D, ATP13A4, ATP1A1, ATP1A3, ATP2B1, ATP6V1B1, ATXN2L, ATXN7L3B, AUH, AURKA, AURKB, AZIN1, B3GLCT, B3GNT2, B3GNT9, B4GALNT1, B4GALT5, B9D1, BACE2, BAG6, BARD1, BBLN, BBOX1, BCAN, BCAP29, BCKDK, BCL2L11, BCL9L, BECN1, BEGAIN, BEND5, BEND6, BFSP1, BIRC5, BLACAT1, BMERB1, BMP7, BNIP2, BRD2, BRME1, BSG, BTBD19, BTBD2, BUB1B, BUD31, C11orf87, C11orf96, C1D, C1QTNF3, C1QTNF6, C20orf96, C2CD2, C2orf81, C5, C5orf22, C6orf89, C7orf25, C8orf82, CABLES2, CACNB1, CACNB3, CACNG8, CALHM6, CALML4, CAMKV, CARF, CARM1, CASD1, CASP8AP2, CBFA2T3, CCDC102B, CCDC12, CCDC124, CCDC142, CCDC15, CCDC159, CCDC18, CCDC57, CCDC74B, CCDC9, CCDC93, CCDC9B, CCN4, CCNA2, CCNB1, CCNB2, CCND2, CCPG1, CD207, CD320, CD34, CD70, CD82, CDC20, CDC34, CDC42BPA, CDC42EP5, CDH15, CDH19, CDH5, CDH6, CDK17, CDK2AP1, CDK3, CDKN1C, CDR2L, CEBPG, CELSR2, CEND1, CENPQ, CENPV, CEP89, CERCAM, CERKL, CERS4, CES2, CETP, CFAP44, CFB, CGNL1, CHAT, CHD5, CHI3L1, CHIC2, CHMP6, CHN2, CHRNA1, CHRNA3, CHST2, CHST7, CHTF8, CILP, CIRBP, CITED1, CKAP2, CLDN15, CLIC1, CLIP1, CLK3, CLN5, CLPB, CMBL, CMTM7, CNOT3, CNPY4, CNR1, COA5, COL13A1, COL16A1, COL20A1, COL27A1, COL2A1, COPE, COPZ2, COQ5, CORO2B, COX19, CPNE4, CPNE7, CPSF1, CPT1A, CPT1B, CPVL, CRABP2, CRIP2, CRKL, CRMP1, CSF1, CSMD2, CSNK1G2, CSNK2A1, CSPP1, CSRNP3, CTBP2, CTSA, CTSB, CTSC, CTSF, CTSS, CTTNBP2, CTXN1, CUBN, CYB561A3, CYB5A, CYB5D2, CYB5R1, CYB5R4, CYFIP1, CYP1A1, CYS1, CYTH2, CYTL1, CZIB, DAND5, DAPK3, DBNL, DCAF15, DCBLD1, DCHS1, DCLK2, DDAH2, DDN, DENND4B, DENND5B, DERL3, DET1, DGCR6L, DGKQ, DHCR7, DHPS, DHRS11, DHRS13, DKK3, DLG4, DLX1, DLX5, DMPK, DMWD, DMXL1, DNAJB1, DNAJC6, DNASE1L1, DOCK1, DOCK4, DOCK9, DOK4, DOK5, DPCD, DPH6, DPM2, DPY19L4, DQX1, DR1, DRAP1, DRP2, DST, DSTN, DUS4L-BCAP29, DUSP16, DUSP26, DUSP5, DUSP6, DYM, DYRK3, EBF2, EBF4, ECE1, EEF1A1, EEF1D, EEF2, EFEMP2, EFNB1, EFR3A, EHBP1L1, EHD2, EID1, EIF3G, EIF3M, EIF4A1, EIF4EBP1, EIF4H, ELAVL1, ELL2, ELMO2, ELOC, EME2, EMID1, EMILIN2, EMILIN3, EMP2, ENDOV, ENTPD1, ENTPD5, EOLA1, EPAS1, EPB41L2, EPC2, EPHA1, EPHA2, EPHA7, EPHB3, EPHX1, EPM2AIP1, EPPK1, EPS8L1, ERBB3, ERBIN, ERCC2, ERF, ERFE, ERGIC3, ERI1, ESAM, ETFBKMT, EVC, EXOC1, EXOSC9, F2R, F3, FABP7, FADS1, FAM117B, FAM131B, FAM161B, FAM162A, FAM174C, FAM184B, FAM234A, FAM43A, FANCE, FASN, FBF1, FBL, FBN1, FBXO21, FBXW9, FGF10, FGF11, FGF14, FGFBP3, FGFRL1, FGL2, FHDC1, FHL3, FIBIN, FIBP, FILIP1L, FKTN, FLCN, FLVCR1, FMC1, FMNL2, FOXN2, FOXRED1, FREM1, FRMD3, FUNDC2, FUOM, FXYD2, FXYD6, FZD1, FZD6, FZD8, G3BP2, GAB1, GAB3, GABBR1, GABPB2, GABRD, GABRR2, GALE, GALK1, GALNT7, GAS7, GASK1A, GATD1, GATD3, GBA1, GBGT1, GFAP, GGCX, GINM1, GINS4, GK5, GLB1L2, GLI4, GLIPR1, GLRB, GLRX5, GLUD1, GLYR1, GMIP, GNB1, GNB1L, GNB2, GNG12, GNL2, GOLGA8Q, GOLM2, GP1BB, GPAA1, GPANK1, GPC4, GPC6, GPR135, GPR137C, GPR3, GPRASP2, GPRC5C, GPT, GRAMD1B, GRAMD1C, GRAP, GRB10, GRHL1, GRID2IP, GSTZ1, GTF2E2, H1-2, H1-3, H2AC11, H2AC14, H2AC18, H2AC20, H2AC25, H2AC6, H2AJ, H2AX, H2BC12, H2BC21, H2BC26, H2BC5, H2BC8, H2BC9, H3C1, H3C10, H3C3, H4C11, HACL2, HAGHL, HAPLN3, HAUS3, HDAC1, HDAC10, HDDC2, HDHD5, HEG1, HEMK1, HES7, HFE, HGSNAT, HIC1, HIF1A, HILPDA, HIP1R, HIPK1, HIRIP3, HK1, HK2, HMCN2, HMGCR, HMMR, HNMT, HNRNPC, HNRNPH3, HNRNPR, HORMAD2, HOXB9, HOXD10, HOXD9, HRH1, HSD17B7, HSD17B8, HSDL2, HSP90AB1, HSPA1A, HSPA1B, HSPA6, HSPG2, HTRA1, HUNK, HUS1, HYKK, HYPK, ID1, ID4, IER5, IFI6, IFIT2, IFIT3, IFT122, IGDCC4, IGFBP3, IGFBPL1, IL33, IMPACT, INAFM2, INCA1, INF2, ING1, ING5, INSM1, INVS, IP6K3, IQGAP2, IQSEC2, IRF6, IRS1, ITGBL1, ITPKB, ITPR1, ITPR3, JMJD6, JPH3, JRK, JUND, KALRN, KANK2, KANSL2, KAT2A, KAT2B, KAT6B, KAZALD1, KCNF1, KCNJ10, KCNJ14, KCNK6, KCNK9, KCNQ2, KCTD12, KCTD21, KDM2B, KDM4C, KDM5C, KDM6B, KDR, KHDRBS3, KIAA0319L, KIAA1614, KIAA2013, KIF13B, KIF22, KIF26B, KIF2C, KIF5C, KIFC3, KLF3, KLHDC10, KLHDC8A, KLHL17, KLHL32, KLHL41, KPTN, KRCC1, KRIT1, KRT18, L3HYPDH, LAG3, LAMA4, LANCL3, LAS1L, LAT2, LCAT, LDB1, LDHA, LDHB, LEMD1, LETM2, LFNG, LGI2, LGR4, LIFR, LIG3, LIPA, LIPG, LMBR1, LMBRD2, LMO1, LMTK1, LONP1, LOXL1, LPAR2, LPCAT4, LPL, LPXN, LRATD2, LRIG1, LRP10, LRP2BP, LRRC20, LRRC70, LRRCC1, LRRTM2, LSAMP, LSM7, LSP1, LTBP1, LUM, LY6E, LYST, LZTS1, MAD2L1, MAGED4, MAGEF1, MAGEH1, MAN2A1, MAP1LC3B, MAP2K2, MAP2K7, MAP3K15, MAP4K3, MAP4K4, MAP6, MAPK8IP3, MAPRE2, MARS1, MAST3, MATN2, MATN3, MAVS, MAX, MAZ, MC5R, MCAM, MCF2L, MCRIP2, MDH2, MDP1, MEAK7, MED25, MEF2A, MEIS1, METRN, METTL3, MFAP4, MFSD2A, MFSD6, MICB, MIDEAS, MIF4GD, MIGA1, MINAR1, MIS12, MLEC, MLH3, MMP1, MMP15, MMP17, MOCS1, MOCS3, MORF4L2, MORN2, MOSMO, MPDZ, MPP1, MPV17, MROH8, MRPS16, MRPS25, MRPS30, MRPS5, MRTFB, MSANTD2, MSMP, MT-ATP8, MTA1, MTCL2, MTFP1, MTHFD2L, MTMR10, MTSS2, MTTP, MTURN, MXI1, MYH7, MYL12A, MYL5, MYLK2, MYO1C, MYOF, MYORG, MZT1, NABP1, NAGK, NAGLU, NAMPT, NATD1, NBEA, NBEAL1, NBEAL2, NBL1, NBPF12, NCAPD3, NCKAP1, NCOA1, NECAB1, NECAB3, NELFA, NELL2, NEMP2, NEUROD1, NFASC, NFATC2IP, NFE2L3, NFS1, NFYA, NGFR, NHLRC4, NICN1, NICOL1, NIN, NISCH, NIT1, NKAIN1, NKD2, NLGN2, NME2, NMNAT1, NNMT, NOG, NOMO2, NOTCH1, NPDC1, NPL, NPTX1, NQO1, NQO2, NR2F6, NR4A2, NRBP2, NRIP2, NRSN2, NSG1, NSMCE1, NSRP1, NT5C, NT5E, NUDT10, NUDT11, NUP210, NXPE3, OAF, ODF2, OGG1, OLFML3, OMA1, OPCML, OPHN1, OPLAH, OPN3, OSBP2, OSBPL10, OTULINL, OXCT1, P2RX5, P2RY11, PACC1, PALD1, PALM2AKAP2, PAPLN, PAQR8, PARD6A, PARP3, PARVA, PATL1, PAX2, PCDH10, PCDH19, PCDH9, PCDHB2, PCDHB6, PCDHB7, PCDHGA10, PCDHGA5, PCDHGA8, PCDHGB2, PCDHGB5, PCDHGC3, PCGF1, PCGF5, PCNX4, PDE4B, PDE6B, PDGFA, PDGFC, PDGFRA, PDLIM4, PDP1, PDPN, PDPR, PDRG1, PDXP, PDZRN3, PEAK1, PEMT, PER1, PER2, PET117, PEX10, PEX39, PEX5, PFDN2, PFKFB4, PGCKA1, PGK1, PGRMC1, PGRMC2, PHC2, PHF20L1, PHF7, PHF8, PHKB, PHLDA1, PHLDB1, PHYH, PIANP, PIAS2, PIAS3, PIGQ, PIK3IP1, PIM2, PIMREG, PIP4K2C, PIP4P1, PITHD1, PITPNC1, PKD2, PKN2, PLAU, PLCB1, PLCD3, PLCXD1, PLEKHG4, PLEKHM1, PLOD3, PLPBP, PLS3, PLXDC1, PLXNA1, PLXNB1, PLXNB3, PLXNC1, PMS1, PNMA8A, PNN, PNP, PNPLA2, PNPLA6, PNPO, PODXL2, POLB, POLD2, POLDIP3, POLG, POLR2A, POLR3D, POLRMT, POMGNT1, POMZP3, POR, POSTN, POU3F1, POU6F1, POU6F2, PPIL6, PPL, PPP1CC, PPP1R13L, PPP1R14A, PPP1R14B, PPP1R21, PPP1R3E, PPP1R3F, PPP2R1A, PPP2R2A, PPP2R2C, PRDM10, PRDX4, PRDX6, PREP, PREX2, PRKACB, PRKCZ, PRMT1, PRMT9, PROB1, PROS1, PRPF3, PRPF38B, PRR18, PRR29, PRR7, PRRG2, PRRT2, PRRT3, PRTFDC1, PSAT1, PSMB3, PSRC1, PSTPIP1, PTCH1, PTCHD1, PTGES3, PTGS1, PTK2, PTMA, PTMS, PTOV1, PTPN21, PTPRJ, PTPRS, PTTG1, PWWP3A, PXDN, PYGL, PYROXD2, QARS1, QDPR, QPCTL, RAB1B, RAB20, RAB31, RAB33A, RAB3D, RAD17, RAD9A, RALB, RALYL, RAMP2, RAP1GAP, RAP2A, RAPGEF4, RAPGEF5, RAPGEFL1, RAPH1, RASSF7, RB1, RBFOX2, RBM10, RBM39, RBM5, RBM6, RBMS1, RC3H2, RCOR2, RDH10, RELL1, RFPL4A, RFPL4AL1, RFX1, RGMA, RGS8, RHBDL1, RHBDL3, RHNO1, RHOU, RHPN1, RIN1, RING1, RMI2, RMND5B, RNASEH2C, RNF112, RNF149, RNF213, ROBO2, ROBO4, RPAIN, RPL18A, RPL19, RPL35, RPL36, RPP25, RPRML, RPS10, RPS15, RPS19, RPS21, RPS5, RPS6KA1, RPSA, RTL5, RTL8A, RTL8C, RTN1, RTN4RL2, RUMY3, RUVBL2, RWDD2B, S100A16, S100A2, S100A4, S1PR3, SACK1G, SACS, SAMD10, SAMD14, SAMD9, SANBR, SAP18, SAP25, SAPCD1, SBK1, SBNO2, SC5D, SCAND1, SCARA3, SCARB1, SCG2, SCN1B, SCN4B, SCUBE2, SDHA, SDHAF1, SDSL, SEC61G, SEL1L, SELENBP1, SELENON, SELENOO, SELENOV, SELENOW, SEMA3A, SEMA4D, SEMA5A, SEMA5B, SEMA6C, SENP8, SEPHS1, SERAC1, SERP1, SERPINH1, SF3A2, SF3B2, SF3B5, SFI1, SFXN2, SGSM2, SH2B3, SH2D5, SH3BP4, SH3PXD2A, SH3TC2, SHANK3, SHF, SHISAL1, SHROOM2, SHROOM3, SIAE, SIAH2, SINHCAF, SIPA1, SKI, SKIDA1, SLAIN1, SLC12A7, SLC15A3, SLC16A4, SLC19A3, SLC1A3, SLC20A2, SLC24A3, SLC25A10, SLC25A23, SLC25A28, SLC25A34, SLC25A37, SLC26A1, SLC26A2, SLC26A6, SLC29A1, SLC2A1, SLC2A11, SLC35A5, SLC35H1, SLC38A10, SLC38A7, SLC41A2, SLC48A1, SLC4A4, SLC5A2, SLC5A3, SLC66A3, SLC6A6, SLC75A1, SLC7A2, SLC9A9, SLCO4A1, SLX4, SMARCD2, SMARCD3, SMIM7, SMUG1, SNCAIP, SNCB, SNN, SNRNP70, SNRPA, SNRPB2, SNRPD2, SNTA1, SNX16, SNX19, SOBP, SORBS1, SOS2, SOX12, SOX8, SP6, SPATA6, SPATS2L, SPHK1, SPMIP1, SPRN, SPRTN, SQLE, SRGAP1, SRI, SRPX2, SRR, SSBP3, SSC5D, SSH1, SSX2IP, ST3GAL5, ST6GAL2, STAP2, STARD10, STAT6, STK11IP, STK24, STK35, STK36, STOX2, STPG1, STYXL1, SULF2, SUMF1, SVBP, SVIL, SWAP70, SYCE2, SYMPK, SYNC, SYNM, SYT12, SYTL2, SZT2, TACC1, TAF15, TAF7, TAF9B, TAFA5, TAL1, TAS1R1, TAX1BP3, TBC1D10B, TBC1D3L, TBC1D5, TBC1D8, TBC1D9, TBCK, TBX1, TBXA2R, TCERG1, TCF3, TCF4, TCHP, TCTA, TDRD3, TEAD1, TEX264, TFDP2, TG, TGFB1I1, TGFB2, TGFBR2, THNSL1, THNSL2, THPO, THSD7A, THTPA, THY1, TIAM1, TIGD7, TKT, TLE4, TLX1, TLX2, TM4SF1, TM7SF2, TM9SF4, TMCC3, TMEM106A, TMEM107, TMEM108, TMEM114, TMEM116, TMEM131, TMEM132A, TMEM145, TMEM178A, TMEM181, TMEM185B, TMEM230, TMEM231, TMEM63A, TMEM71, TMEM74B, TMEM80, TMT1A, TMTC2, TNC, TNFAIP6, TNFRSF19, TNFRSF25, TNXB, TOMM40L, TOP3B, TOR4A, TP53I3, TPM1, TPM4, TRAM1, TRAP1, TRAPPC5, TRDMT1, TRIM17, TRIM45, TRIM62, TRIM7, TRIM9, TRIT1, TRNAU1AP, TRPM3, TRPM7, TSHZ2, TSPAN11, TSPAN13, TSPAN18, TSPAN31, TSPAN5, TSPO, TSPYL4, TTC12, TTLL7, TTYH1, TTYH3, TUBB3, TUBGCP2, TUG1, TXLNB, TXNIP, TYK2, U2AF1, U2AF1L4, UBA52, UBASH3B, UBE2C, UBE2D3, UBE2M, UBE2S, UBLCP1, UBR4, UCHL1, UCK1, UCP2, UEVLD, UFM1, ULK3, UNC119, UNC13A, UNC80, UPF3A, USF1, USP12, USP39, USP40, USP45, USP5, USP8, VAC14, VAMP3, VARS1, VARS2, VAT1, VCAN, VDAC2, VDAC3, VGF, VIPR1, VPS35L, VPS8, WASF3, WASHC3, WBP4, WDR45, WDR45B, WDR62, WDR89, WDR90, WHRN, WNT10B, WNT5B, WRAP53, WWC3, XAB2, XPO1, XXYLT1, YBX1, YBX2, YBX3, YES1, YWHAZ, ZBED6, ZBTB38, ZBTB4, ZBTB42, ZBTB46, ZCWPW1, ZDHHC2, ZDHHC21, ZDHHC22, ZFYVE26, ZHX1-C8orf76, ZNF132, ZNF189, ZNF268, ZNF317, ZNF331, ZNF33B, ZNF367, ZNF414, ZNF496, ZNF501, ZNF512B, ZNF517, ZNF546, ZNF558, ZNF572, ZNF575, ZNF610, ZNF619, ZNF626, ZNF644, ZNF658, ZNF665, ZNF691, ZNF701, ZNF703, ZNF726, ZNF738, ZNF75A, ZNF789, ZNF793, ZNF852, ZNF862, ZNG1C, ZNHIT1, ZSCAN1, ZSCAN12, ZSCAN29, ZSCAN9, ZYX
Column: NIHMS2206904-supplement-2.xlsx-RNA-seq_results-external_gene_name

Paper: PMC13625064 (part 1 of 2)
